Gene lists read by software from the paper's tables and supplementary files (Rummagene). Names were converted to human gene symbols, whatever the organism studied; row order is not kept.

Genes (1688): ADAM28 ASH1L S100A13 PALS1 GPAT3 TLN1 ATPAF2 ACADL DAP ADISSP PDLIM5 COLGALT2 B3GNT3 ATP13A3 MSTO1 RIPK2 C19orf25 MRPL11 GGCT NDUFA7 AMZ2 PDCD2 EPG5 GFM2 MPP7 EMILIN1 AP2S1 PTGIS TUBG1 KLHL20 TBC1D15 AIFM1 CLK2 MRPL39 OCIAD1 GPSM1 ARSD FOS PDHX XRCC6 AK4 ATP5PB RTN4IP1 RETSAT SYNPO RASGRP1 TMEM260 VPS26A XRCC5 DCPS C6orf120 TOR3A RBPJ SYDE1 SCFD2 SDK1 OXNAD1 DHTKD1 COPS5 MMUT ABCD3 UEVLD MT-CO3 PDE3A LRP1 ATG5 LSM14B FAM162A KLK6 MRPS14 LYPLA1 EVPL BEND7 TGM5 GALNT3 RAI14 HSP90B1 MON2 TAB3 DENR LIPT1 ATL2 DNLZ CISD1 TLN2 PFKFB4 CHP1 MISO1 MRPS15 CYP7B1 CEP89 AHSP ARHGAP44 GAK ATG4B SLC20A2 TAF8 KRI1 PTPN3 CRTAP RIBC1 ARMCX3 SARM1 ITGA11 RIGI UQCRQ WDSUB1 GCLM SPTB COX16 PITRM1 RASSF2 TTC39A MYO19 MRPL16 MIPEP GALNT2 AKAP7 MRPL44 TATDN3 WRAP73 MTM1 P3H3 MAGED4 SYNGR1 FAM114A2 ARFGEF3 MRPS2 WFDC2 KIAA0513 GHITM ZYG11B DPYSL3 MAPT SLC38A9 WDR62 DCXR OXA1L WDR55 MME RCN3 DARS1 ATP5MJ ABCA6 UBE2Z NDUFB11 FAM20A CMC1 SYNPO2 RPTOR GALM STUB1 KIF4A ECHDC2 SFXN2 FARSB C17orf75 SDHAF2 IDH3B HYCC1 ANK3 PPP1R9A E2F2 RPLP1 TRABD DNAAF10 STXBP4 ERGIC1 MLST8 DNASE2 SRD5A3 GBP6 FAM169A SEC23A TUBB RWDD4 RAD54B RPL13 NECTIN1 MIA3 SCN3A RB1 HEATR3 EML3 PEX16 NARS1 SH3BGRL CDC42BPG INF2 TFPI IDH3G PHF1 SNAP25 GOLGA4 SPATS2L TRIM65 H1-4 PIP5K1A CTTNBP2NL COPS6 HMGCL SLC25A23 RACK1 SP1 PSMD14 HSPA4 SETD7 EXOC6 APOL2 TST MTCH2 PTK7 SNCA TOM1L1 LPP ATP9A DNM1 CNN3 CBX8 GDPD1 WDR11 TUBAL3 SEPTIN2 MRPL52 SVIP NKIRAS2 RCN1 CHMP2A ETV6 POLR2M DIP2C GPN3 SYTL2 PACSIN2 WARS1 CHCHD3 ITGAV CHCHD1 PALLD RPA3 MRPL1 ADAM17 GALNT12 RBM47 GINS1 IFT54 SH3BP5L RIPK4 TIMM17B ZKSCAN1 SLC25A16 COPZ2 ZC3HAV1 GPS1 WARS2 CKAP4 PLCG1 SPTBN4 MT1F P2RX4 FAM107B PDGFRB SEPTIN8 GINS3 COQ9 YME1L1 SLC25A3 MRS2 MMP14 KIAA2013 ACTB MRC2 ERN1 RAB10 CEP170B XPNPEP1 MAN2A1 SLC1A4 HPCAL4 CERT1 PDF FBXO22 NME3 EMILIN3 CD99 AS3MT TMEM258 SDR39U1 FBXO2 ATP5F1C ATXN1 AKR1B1 RBM23 PTP4A1 ILK GALNT4 SHPRH CTU1 PLOD1 MRPL33 B3GNT2 GAS1 KRT12 THNSL1 MAP4K4 AP1G2 DMAC1 PC SLC33A1 TMEM163 NDC80 CREB1 IFNGR1 WDR45B NAA40 NUBP2 STON2 RPS3 CLPP PDZRN4 ADGRE5 MYO15B PIK3R3 AIP MCCC1 E2F4 SMIM11 AMACR SMARCAD1 LPIN3 TMEM259 CANX TMEM205 FILIP1 RPS29 RNASEH2A WFS1 DGKE NFYA FAM120B SAR1B SPATS2 BNIP3L PALD1 FPGS ANKRD35 PEX11G CAP1 KRT75 SURF6 LRRC8E NFKBIA GP5 CYS1 NUMBL MAPRE1 JMJD7 MANSC1 ALKBH2 AKR1C3 FDX1 NACC1 RAC3 RCBTB1 FUT3 PIK3CA TRMT1L SMIM22 UBLCP1 CTH DHRS3 CASP2 NDUFAB1 IMMT NDUFA11 L2HGDH AK2 ELOVL1 MAP1LC3A APOOL GALNT10 TIMM50 CNDP2 BOLA3 KIAA0319L SPINK1 VPS53 DLAT TRIO TEFM OGDH YKT6 ALG13 NGRN ACTN1 CCNL1 TAF6 NFAT5 TUBB4B KLHDC2 RPS4X PCP4 SDHB MT-ND5 PRTFDC1 SACM1L SLFN13 RAB3A KIF11 COPRS FAAH FN1 SEC14L1 CA1 BTAF1 ENDOG AUH CDYL PF4 HIGD2A SNX1 HYCC2 CHST15 MSH2 PLEKHA1 PHYHIP GHDC EPN3 ETFB ADSL MARCHF5 ELMO2 TSN TXNDC17 SLC5A1 CSNK1G1 DCPH1 ACAD10 RTCA IFT80 MTX2 SNX7 CYCS MPDU1 SFXN4 RSU1 DECR1 PHLDA1 ADSS1 CYB5A ALDH18A1 ERN2 AP1S3 ACYP2 ZNF346 UBL5 SIRAL2 SUSD5 GPX8 MRPS30 KIDINS220 GBF1 TMEM14C EPHB2 HSD17B8 CD151 AP2A1 NTAQ1 TMEM11 ANXA6 PPIB SLC25A44 PPM1H STK35 SLC11A2 RPS6KA1 ERF ABHD17B SUCLG2 JCHAIN BICDL2 HOOK3 SEZ6L2 BLTP2 SLC25A5 PNPT1 NSMCE1 SLC38A2 GTF2A1 ZNF512B C11orf68 MRPL58 KANSL1 FABP5 SLC61A1 TANGO2 IFT122 CIAO2B UBE2E1 PSMC1 AHNAK WAPL SLC7A5 FLNA GSE1 PRKCZ PPP2R5C IFT81 CFAP77 CPD TTC14 ITGB5 TP53RK TFB1M SLC39A9 RAB8A AHCY TMEM115 ANXA11 GTF3C6 INTS6 ETFRF1 EMC4 COA1 TECR OLFM2 CALD1 ERI2 EBAG9 MDH2 XPO6 DUSP23 GRB2 DHRS9 MTMR12 RFX3 NUDT14 VAMP5 PRMT5 HDAC6 SCML2 NAA35 RHOT2 TRIM26 ASF1B PFKFB2 GP1BA ACSL3 BCAS3 PJA1 GPD2 WIPI1 CHMP4B PSMC4 ARRDC1 LAMB1 RPL37A SERINC5 HDAC11 BPNT1 DAB2 DDR1 MRPS10 ESR1 GALNT18 TIMMDC1 TMEM186 CIB1 VPS13B ESRP2 FBXW4 DGKG MAP2K2 UGGT2 GGA2 CEP83 CD46 MTIF2 GLYR1 USP43 SGF29 ATP1B1 OPTN SAMM50 TP53I3 CBR4 COX7B CDK6 DARS2 AFG3L2 RPL38 GMEB1 TCN2 SLC4A1 MAP7D1 MRPL3 CLIP4 NOAZFP IFT74 GRIPAP1 ABHD11 TAF1L VPS13A TARS2 FAHD1 CAPZA1 SERPINB7 MBTPS1 EVA1B SYNJ2BP TMEM168 MT-ATP8 PRDX1 RALGAPA2 CRAT GPX7 GPD1L SMIM20 HIBCH HSPA9 TUFM HBA1 MED13 SAT2 FCSK ATP1B3 SNAPC1 RNASEH1 BDH1 PITHD1 TBC1D10A TUBB6 GNAO1 LIPT2 COBL DCAF1 QKI FPGT SLC35B3 IQCE SLC30A9 ALKBH7 SECISBP2 PPHLN1 ATP5PO SGTB CLCN3 TPMT PRKX ANPEP NHERF1 UBXN2A CALCOCO2 MTUS2 CPNE1 SH3BP4 HPSE TRMT10C FAS FKBP11 EPHX1 MICU1 TM7SF2 NUDT12 NDUFA10 NCOR1 CFAP107 ARHGAP26 CYP3A5 RAB17 OLFML2A TUT4 TACR2 LAMA1 SH3BP1 KCTD9 EPB41L2 TMEM50B IKBIP MB21D2 DHRS13 RMDN2 TMEM126A PSMD12 EFCC1 PROSER1 NCS1 CCDC80 MTMR14 PSMC3 ARHGAP17 SFXN3 ANK1 TIMM8B EPB42 COLGALT1 PDP1 ALDH1L2 FAM110C RALBP1 PSMD4 SHOC2 OSBPL10 CMSS1 NDUFB9 PSMD9 DCTN5 HSD17B10 RAB3D S100A2 IFT52 PDLIM7 MRPL24 SORBS2 ARL6 PEX6 GMDS FNDC1 PNKD RALGAPA1 PKNOX2 CNN2 CAP2 CYTH1 NAP1L1 ACTG1 OGFOD3 GUF1 ETV3 ALDH6A1 VARS2 NDUFB8 FOLR1 DENND2D VCAN ARAP2 PSMD8 SYAP1 COA3 WNT5B ALPK1 PRKAR2A DGUOK IDH3A COLEC12 DDI2 TMED4 EEF1E1 NDUFB3 RAVER2 MFSD6 COL5A1 BRD8 SDHA RALGAPB TNS3 HSDL2 MAIP1 PI4K2B SLC25A10 PRAG1 TMEM41B ACSF3 THNSL2 PRKD1 MOGS SPPL2B RPL12 STOML1 SLC35B2 EXD2 CHAF1A COX5A FAM3A CTPS2 BORCS7 CENPN DNAJA3 DHRSX ARPC5 ST3GAL4 PASK SPINT1 NME6 CCDC25 CPT2 CCNH PABIR1 LANCL1 PDLIM4 MRPL20 CAMK1D FBXW9 ACTR5 MYO9B MYL9 CEACAM6 PGAP1 MTMR2 STRBP ACOX3 MT1B MUC5B KCTD15 DLG3 RCN2 MGAT4B CYB561D2 SLC44A4 ATP5MK TRIM11 LGALSL ARID5B LPXN CLIP2 SPARC CHST4 PCMTD2 PCSK1 PEX10 SLC25A19 SHMT1 SPG7 DMAC2L TJP2 PUS10 BCAS1 FSD1L TBC1D10B THUMPD3 TUBA1C C1QTNF5 DNAJC30 GSS CD2BP2 TLCD4 RSRC2 AFG2A SCOC MCCC2 PPBP ERICH3 ATE1 ZYX BCKDHB MYL6 PLXNB1 STAT5A PNMA8B GNPNAT1 FMO3 RDH10 EMILIN2 PARVA SLC35A3 ARPC3 NDUFS5 ZC3H8 CYGB FBLN2 DYNC2I1 GADD45GIP1 UBXN10 CILP2 PDIA6 PTPRK KDM3A FAP CDK2 LRBA SCRN2 PIK3IP1 GPC6 COG6 BPIFA3 ODR4 ATP8B2 REX1BD AP1G1 NSD2 MTX3 SPRYD4 QSOX2 RCC1L NDUFA6 FKBP9 GDA SLC3A1 NFXL1 YIPF6 WT1 PDE4DIP BNIP1 PLEKHA7 PRKCSH ZMAT2 DTNA SLC25A1 SPESP1 SHTN1 WBP2 FBXO42 MIX23 TPBG UGT1A6 ALDH5A1 MELTF DOCK7 TMC5 ABHD17C PHF6 ALDH9A1 STRA6 LEPROTL1 RSAD2 COA7 UFL1 MAPDA ERBB4 MTX1 PMPCA RUFY3 LSM7 MRPL37 FBXL20 SLC25A13 RPS6 HELLS DYNLT4 BACC1 MT-CO2 LTBP1 ACADSB SIRT5 PGAM5 P3H4 SLC25A22 IARS2 COLEC11 AGAP3 BCL2L13 ACAA1 CRK PPFIBP1 SFXN1 NTN1 HTT TOMM5 HECTD1 EXOC1 PHB2 PRKACB SMPDL3B PDE12 LRRC46 CYB561 EXOC3 CHML TIMM44 VMAC ARHGAP8 GALNT6 UNC13B GREB1L ATRAID GPC1 CENPF PIK3R1 SUGP1 GBP3 PFDN1 PARVB COL5A2 TRPT1 LRIG2 AP1M2 PRXL2A MFN1 RAB8B COL6A5 SEC61B APEH PIGG DGKH MINDY4 TIMM9 HSPBP1 EFEMP1 CHRDL1 PDPK1 KIF1B TSLIG3C RAB31 UNC50 POSTN GAMT MRPL46 RPS15A DPH6 UIMC1 PKP4 ITGA5 MMADHC TACO1 ST6GALNAC1 GLYCTK FKBP7 MTERF4 BACE2 ECHS1 CSTF2 TRAPPC14 MRM1 PEX3 PACS1 TMC4 TRIM37 AKAP12 BDH2 PCM1 CORO1C PPIC RPL9 FMC1 CYP4X1 EPB41 NDUFB10 B3GLCT DSE SARS2 RABEPK CFLAR CTR9 MRPL49 D2HGDH TRMU CAPZB ITGB1 NXT2 PEA15 RHOJ PEX5 KHDRBS3 NNMT RAB1B GLOD4 PPP1R14A TCF12 GBP7 APOO CALML3 CD99L2 VPS50 NSUN5 FAM3D ZNRF2 NUDT1 CACTIN PCYOX1 CYC1 MLYCD MICAL2 ENTPD7 IFT46 OGFOD2 TUBB2B SIGIRR CLOCK CCDC51 LMAN2L TTL PSMD2 RNASET2 ADD3 PRSS8 CPZ PDZD8 RPS6KA5 ALG14 FAM13A PLS3 WWC3 RPS6KB1 JAGN1 TOMM70 CHPF PCBD1 MRPL50 ROMO1 TAOK3 AGR2 KIF3A AGR3 PSMC2 MAN1B1 GAREM1 CA12 THBS2 NPR3 OSBPL11 QARS1 UGT2A3 KATNBL1 SUMF2 SUCLG1 UGDH ABCC6 GPHN BTG3 GAP43 YAP1 ABCB8 CLDN3 CROT EEF1B2 ALDH4A1 DPY30 TJP3 KDELR2 OMA1 MLEC ABCD1 MBOAT7 CRYZ DCTD CDR2L TPH1 TMEM33 TMED7 COL10A1 PARD6B RARS2 C5orf24 REPS2 SNTB1 BRWD1 NEURL4 KPTN CASTOR2 SERPINH1 SESN2 EXOC4 ESYT1 BIN3 IFT27 SETD6 HBD MCF2L HPS5 ATP2A2 XPR1 STARD10 SMC6 FUNDC2 KCTD12 EXOC2 FHL3 PSMA6 GPR155 B4GALT5 PPM1B SIAE KIRREL1 ZNF3 ACP6 ECI1 GDPGP1 PREP MARVELD2 MPRIP MCEE NTHL1 ERC1 STXBP2 WDR35 ZC3HAV1L SEPTIN4 SELENOS COX15 ATP1A1 ANAPC16 GID8 CCDC83 MT-ND6 EIF3C PATJ PTGR2 MRPL55 TGFB1I1 GIPC2 RBM25 MPI SFRP4 LYRM2 TSLIG1 TEPSIN POGLUT1 BLOC1S1 SLC25A40 RPL35 MCMBP UBR1 OS9 FERMT2 BICD2 TBL1Y TPD52L2 SYT17 GINS4 MTFP1 RTL8C SPTA1 AGL MXRA5 SH3PXD2B GSTM2 EZR GCLC MRPL15 BSPRY LETM2 DMTN MCAT BBX RELL1 SCAP PHB1 MT-ND4 PDCD10 ICAM1 FLYWCH1 ARL3 NFU1 CHAC2 EIF4EBP2 S100A16 TUT7 HSPA4L KRT20 RDH14 PIP4P1 OARD1 LSM4 MRPL19 SORT1 COX4I1 CANT1 METTL13 GPRC5C TBC1D30 CCDC33 SLU7 VDAC1 RARRES1 RHEB GINS2 NME1 SEPHS2 SCARF2 UBE2E3 EMC6 ALDH3A2 PARP16 ACSM3 RGL1 NT5C2 OXSM TAX1BP1 NSMCE3 JUND TIMM21 EIF4E DNAL1 KLF5 TIGAR FLYWCH2 MAGED2 LGALS3BP TKFC DYM SPECC1L RAB37 ISCA1 PLOD2 BTN3A3 POLDIP2 EIF2AK2 NNT SUMF1 GSTZ1 PEX14 TCEAL9 NEDD1 LRRC1 NFS1 CCT6A GLTP ENTPD5 MMP7 SLC37A4 RAB1A NAB2 MT-CO1 SFN CDK4 PCGF5 METTL17 CMC2 P3H1 AFF4 PSMD1 ZNF770 MDH1 TMT1A MPPED2 LARS2 SLC1A1 MT-ATP6 TSPAN6 NRIP1 DCUN1D4 MRPS17 CNN1 SNX13 MRPL21 PRCP ATP2C1 SHANK2 QPCT NARS2 CHCHD4 RBMS2 PAK6 LENG8 CENPC SCO1 BCAP31 ACOT8 HACL1 CAPN7 FAM171A1 PTPRF REV3L SCP2 CSNK2B ADSS2 JAZF1 SEC23B ASL PCDHGA11 SLC25A4 PRDX3 EEF1AKMT2 ABAT TRAF4 TTC27 LMCD1 ARID4A TPRKB NME4 FSCN1 CD276 PDAP1 DES TAMM41 CA8 TLE5 PPP1R18 CASP7 TRIM22 CLIC4 IFRD2 ANK2 ATXN1L FARS2 UQCRH HPS6 SHFL POF1B GPAA1 NCOA4 BCS1L TCF20 GRB10 ADRM1 DNAAF3 CSDE1 WNT7B PPP1R12B TFF3 NUF2 NSFL1C FBXW5 BCAT2 RALB MSH6 SLC25A17 CRLS1 FAM91A1 SEC61A1 ARHGAP29 TC2N GALNT7 HGD RPL24 TM9SF1 NDUFA3 ATP5F1A CSAD EEFSEC MARCKS AEBP1 DNMT1 BUD13 NDUFB4 KMT2C SLC25A6 COMP TRIM13 TRAPPC6A CRP MRPL2 SEC24C SLAIN2 RMND1 POLR2K ANGEL2 TMEM109 PALM2AKAP2 ABCA9 MVB12A LAMA5 TAF4 TSSC4 R3HDM2 TSPAN2 L3HYPDH MRPL28 PMPCB FLI1 QTRT1 LRRC57 PBDC1 TMCO1 AP1S1 HSPB7 ZWILCH UFSP2 EXOC8 RNASEH2C VAMP2 PUM1 HSD17B4 TTC21B TPRN COX11 RAD17 CALHM5 CASTOR1 COX5B CCDC127 COL3A1 COL8A1 TRAM2 MSLN SEPTIN11 RELCH FLNC BCR CINP ATAD3B LSP1 SLC25A15 SLC41A1 ACOX1 PWWP2A TIMM22 KNTC1 MAVS MUTYH SLC25A24 URGCP TMEM97 MRPL42 HOOK1 MYOF LGALS1 SELENOH APH1A CHST14 ISLR POFUT2 VRK3 FKBP8 PPP1R12A TMEM59 PRKAB1 MRPS27 DHX32 TMEM43 STUM GPD1 SPR ZMPSTE24 DIS3L2 MYO6 CEP250 RAB23 MPC2 FBXO4 PHLDB1 PTPN21 RBKS STX3 INIP B4GALT1 TIMM10 SEMA4D ATP5MF PCBP3 SELENOO NUDT9 DNAJB9 ELK1 HIP1R CHST6 CXADR CHUK FARSA CDK14 MRPL23 DBN1 PXYLP1 CCDC69 EHHADH UBE2E2 TBC1D2B PIP4K2A MRRF COX7A2 GNB4 ARPC5L MSN BASP1 COMT PHC3 MYL6B MYO10 PTCD1 PFKL TMCO4 FKBPL SLC25A21 LCN2 PTGS1 PHKG2 PRPH SSR1 TPM4 DPAGT1 RSAD1 SVIL TEX2 TXNDC5 FAF1 ALS2 EFNB2 SEPTIN7 MTG2 MRPL40 STX1B IRAK1 ITPK1 OMD SRPRA AIFM2 MRPL22 GTPBP2 TFB2M LPAR2 TBCEL CRELD1 GLIPR2 PDLIM3 TCP11L1 LONP2 THY1 HCCS GDF15 CYB5B ARHGAP25 ENAH THBS1 C1GALT1 NRAS CIAO1 NEFM ECI2 FIBP SLC30A1 ADAM10 IDNK CA2 EEF2 P4HA2 HIGD1A TTC9 GCDH IFI35 NCALD POGLUT3 MT-ND1 GOT1 TRIQK NSD1 ACO2 CELSR1 TAF9 ERLIN2 JAM3 MRPL4 MYO5B ERMP1 VWA8 DPYSL4 CNTNAP2 PDHA1 SLC27A2 SGSM3 LETM1 MMRN2 DBT STX6 ACOT13 LONP1 TMED3 F8A1 PRKAA1 SCAMP4 MMP11 HBB OSBPL2 NAGK PTGES3 SELENOT SMC1A CMYA5 AAGAB NT5DC2 LSM6 HNRNPC RBBP9 ITGA7 ARL2 CALU MFHAS1 NEBL PPIL3 OSBPL9 SEC61G CLDN7 LAMC3 PLCL1 HACL2 SLC41A3 SRM OXSR1 REEP6 TPM2 QPRT MX2 BANF1 E2F8 TOR1AIP2 FUT6 PPP3CC WDR48 KCTD2 SDF4 MAP4 TNFAIP2 VDAC3 PPM1A MTFMT VWA2 CASP9 LAMC1 NCOA1
Column: mmc2.xlsx-Table_S10-Unnamed_6

Genes (253): ACE TUBB6 ERF PHB2 TLN2 AARS2 CERS6 ADSL SERPINH1 KIF16B NDUFC2 ESRP2 RPUSD3 CTSL CHMP2A LRRC57 PROSER1 LMAN2L RAI14 GRM3 KIF11 SNX13 FLNC SORBS1 PPID SNX9 BEND7 PCGF5 SCFD2 NF1 CPXM1 FUNDC2 EEF1AKMT2 DTYMK TASP1 GALM SUFU CNN3 GTF3C6 SPARC SEC63 PPP3CC SIGIRR C1GALT1 FTSJ1 THY1 CHMP4B SELENOM PSMC1 PIP4K2A RAB8B CPD C19orf25 SELENOT SERPINB3 ARHGAP44 TJP3 ELMO2 POLR2M EFCAB5 ATP1A1 PCSK1 MT-CYB IRF4 IGFBP5 SLC12A3 CEP131 TTC39A PLXNB1 TOR3A L3HYPDH GRIPAP1 EEF1B2 ILRUN GALNT10 UBL4A CKAP4 POLR1C MTX2 KANSL1 PDPK1 RB1 MON2 CDK4 MRPL19 DIP2C SCML2 CDKN1B BAZ2B M6PR BAG2 MRPL14 DNAJA1 MB21D2 ACOX1 NECAP1 GCLC PLAU AP1S1 SEC22B CHCHD4 PCBP3 FHIP1B KATNBL1 MREG DDI2 SDF4 YKT6 MRPL42 SVIP BDH1 NTAQ1 RAB22A PIK3R1 KCTD15 GGA2 TMT1A ASB1 DGKZ ABCA1 RALB COPRS ALKBH2 CCDC83 NACC1 CA12 ABCA8 FKBP10 PDE12 LYPLA2 EMD WDR91 FSCN1 PDLIM3 PIGT TPRN DMAC1 TIMM17B RBSN DNAJA2 STON2 EMILIN2 TMEM106B PATJ MRC2 PIK3CA TSPAN15 NDUFB3 RHOT2 F8A1 ARHGAP23 WARS1 ZC2HC1A TMCO1 PPIC CEP89 NAV1 RHEB TMEM205 GP5 ANP32B NDUFS1 QTMAN PLP2 PDGFRB TSPAN6 PDLIM7 MTG2 BPIFA3 PFKFB2 TMED7 WDR55 STAT5B CEACAM6 ABCD3 ANK2 P4HA2 FBXW9 ALDH1L2 ADGRL1 WDSUB1 PLVAP DDX6 RBM23 ATRAID EIF2AK2 RALA ARID5B RINT1 CPZ MAN1B1 ITGB6 PLEKHG1 CASTOR2 MYL6B CALCOCO2 CAD OSBPL9 UVSSA PTGIS FBXO42 AP2A1 SYNGR1 PTP4A1 C11orf68 GPC1 H6PD HSPB7 UBQLN1 FLI1 NDUFA3 PPP3CB BNIP1 SHTN1 RPL12 NUBP2 TAGLN3 UFSP2 MYADM R3HDM2 BCAP31 MOGS GTPBP6 FHAD1 TMEM115 TRIM22 ANO1 TECR STX6 NCOR2 MTHFD1 ARAP2 RAN PEX7 EEF1E1 FPGT ROMO1 SURF6 GCLM TAF9 FLNA CLIC4 NDUFA6 H3C1 FERMT2 IKBIP CCR1 PIK3R3 DYM ERGIC2 TMED10 CRYZ KIDINS220
Column: mmc2.xlsx-Table_S11-Unnamed_1

Genes (78): CAMK1D LMAN2L LSM14B OXSR1 MVB12A MAP1LC3A CTH SEC23B TEPSIN DECR1 PRXL2A ATRAID CANT1 RNASEH2C PDP1 SFRP4 SMIM22 APEH JAZF1 ELMO2 PKP4 CCDC69 PCP4 CNN1 RIPK4 SUMF2 P4HA2 GDPGP1 DTNA HBA1 XRCC6 PARVA C1GALT1 OGFOD3 TMEM109 RBPJ WBP2 PPP3CC RPL35 TAF4 CDK4 RALGAPA1 BBX LMCD1 HSD17B4 HPCAL4 SLC25A10 PFKFB2 EXOC3 TBCEL PLOD2 PHC3 PIK3IP1 TCP11L1 RPL12 INF2 TUBB6 FBXO42 HPS6 ANXA6 SLAIN2 ANK2 RNASEH2A CDC42BPG SNX13 SDF4 TLN2 ARRDC1 CSDE1 GINS1 SUSD5 GLYR1 FLNA VPS50 EEF1E1 NDC80 SLC25A22 EXOC2
Column: mmc2.xlsx-Table_S11-Unnamed_11

Paper: PMC12328698 (part 4 of 4)
